Paper: PMC3699604
Gene lists read by software from the paper's tables and supplementary files (Rummagene). Names were converted to human gene symbols, whatever the organism studied; row order is not kept.

Column: pone.0066526.s001.doc-0-Gene
Caption: as per the manufacturer's instructions. The cDNA samples were amplified by the following primers (**Table S1**)  List of real-time RT-PCR primers. (DOC)  Click here for additional data file
Genes (5): BAX, SREBF1, MCM7, ATP7B, BCL2
